Source: Rummagene, which extracts columns of genes from supplementary tables. Genes are given as human symbols even where the study used another organism, and not in the table's order.

Genes (43): AREG BCL2A1 BTG1 CALM1 CD44 CD52 CD55 CFD CLIC1 CRIP1 EIF1 EMP3 FCER1G FCN1 FOSB FPR1 FTH1 H3-3B HLA-DPA1 HLA-DPB1 HLA-DRA HLA-DRB1 LGALS3 MCL1 NAMPT NFKBIA NFKBIZ NR4A2 PLAUR PNRC1 PPDPF PSME2 S100A10 S100A11 SAMSN1 SAT1 SERPINA1 SLC2A3 SOD2 SRGN TAGLN2 TIMP1 TNFAIP3
Column: Table_4.xlsx-GSE135893-Table_S4_DEGs_logFC_0_25_average_expression_1_and_false_discovery_rates_FDR_0_05_between_IPF_and_controls_in_the_monocytes_with_S100A12_0
Caption: the macrophages of IPF. According to the GO and KEGG analysis for the DEGs (**Table S4**)  Click here for additional data file

Genes (49): AIF1 ANXA2 AP1S2 ARPC3 B2M CD52 CD74 CEBPB CFD COX7A2 CYBB EEF1D FCN1 FGL2 FTH1 GMFG HLA-A HLA-C HLA-DPA1 HLA-DPB1 HLA-DRA HLA-DRB1 HLA-E ITM2B LST1 MT2A MYL6 OST4 PFN1 PSAP PSMA7 RPL10 RPL10A RPL14 RPL15 RPL17 RPL4 RPL7A RPS18 RPS20 RPS7 S100A10 S100A11 TIMP1 TMSB10 TMSB4X TYMP TYROBP YBX1
Column: Table_4.xlsx-GSE122960-Table_S4_DEGs_logFC_0_25_average_expression_1_and_false_discovery_rates_FDR_0_05_between_IPF_and_controls_in_the_monocytes_with_S100A12_0
Caption: the macrophages of IPF. According to the GO and KEGG analysis for the DEGs (**Table S4**)  Click here for additional data file

Genes (32): B2M BACH2 BTLA CCL16 CCL17 CCL5 CD14 CD163 CD1A CD2 CD3D CD4 CD40 CD83 CD8A CLEC4C CMA1 CXCL10 DDX4 EVI2B GPR146 HLA-E IDO1 IFNG IL12RB2 ITM2C KLRC1 NOS2 PDCD1 PMCH PRF1 VSIR
Column: Table_2.xls-Table_S2-Unnamed_2
Caption: the infiltrating score of 19 immune cells and the activity of 15 immune-related pathways (**Table S2**)  Click here for additional data file

Genes (32): BANK1 CCL2 CCL22 CD19 CD1E CD226 CD274 CD38 CD3E CD58 CD80 CD8B CSF1R CTLA4 CXCL13 CXCR3 GZMA HLA-A HSD17B11 IFIT1 KLRF1 LAG3 LAIR2 LAMP3 MRC1 MS4A2 PLAT SELP TBX21 TMPRSS6 TPO VSIR
Column: Table_2.xls-Table_S2-Unnamed_3
Caption: the infiltrating score of 19 immune cells and the activity of 15 immune-related pathways (**Table S2**)  Click here for additional data file

Genes (28): AHR BLK CCL1 CCL5 CCND1 CD160 CD2 CD209 CD27 CD70 CD8B CTLA4 CTSC CXCR5 GZMB HLA-C IFIT2 IRF5 KDM6B KIR2DL1 LGALS9 PTPRC SMAD2 TAP1 TGFBR2 THEMIS2 TPSAB1 VSIG4
Column: Table_2.xls-Table_S2-Unnamed_4
Caption: the infiltrating score of 19 immune cells and the activity of 15 immune-related pathways (**Table S2**)  Click here for additional data file

Genes (23): BCL6 BTLA CCL13 CD244 CD28 CXCL10 CXCL2 CXCR6 FPR1 GLYR1 HAVCR2 ICOSLG IFIT3 IL3RA IL6 KIR2DL3 LAPTM4B LGMN MEGF9 MS4A4A PDCD1LG2 STAT4 TNFRSF9
Column: Table_2.xls-Table_S2-Unnamed_5
Caption: the infiltrating score of 19 immune cells and the activity of 15 immune-related pathways (**Table S2**)  Click here for additional data file

Genes (20): CCL14 CCL20 CD274 CD38 CD40LG CD79A CXCL13 FCGR1A GATA3 GZMB HLA-DQB1 ICOS IL21 IRF7 KIR3DL1 MNDA NECTIN3 PLAUR SLAMF1 TFRC
Column: Table_2.xls-Table_S2-Unnamed_6
Caption: the infiltrating score of 19 immune cells and the activity of 15 immune-related pathways (**Table S2**)  Click here for additional data file

Genes (18): AIM2 CD79B CD80 CTLA4 CXCL9 F5 HLA-DQB2 ICOS IL12RB2 IL1A IL26 IRF8 ISG20 KIR3DL2 NLRP12 RNF145 TGFBR3 TNFSF14
Column: Table_2.xls-Table_S2-Unnamed_7
Caption: the infiltrating score of 19 immune cells and the activity of 15 immune-related pathways (**Table S2**)  Click here for additional data file

Genes (18): CXCL8 FCRL1 GNLY HAVCR2 HLA-DQA2 IL11RA LILRA4 LTA MMP7 MX1 NCAM1 NETO2 PADI4 PDCD1LG2 SLAMF1 STAT6 TIGIT TNFSF15
Column: Table_2.xls-Table_S2-Unnamed_8
Caption: the infiltrating score of 19 immune cells and the activity of 15 immune-related pathways (**Table S2**)  Click here for additional data file

Genes (18): ADAT2 CCL11 CCL7 CSF2 FCRL3 GZMB HLA-DQA1 ICAM1 IL13 KLRD1 LAG3 MX2 NCR1 PHEX SELL TIGIT TNFRSF18 TNFSF18
Column: Table_2.xls-Table_S2-Unnamed_9
Caption: the infiltrating score of 19 immune cells and the activity of 15 immune-related pathways (**Table S2**)  Click here for additional data file

Genes (16): CCL22 CD70 CHST2 HLA-A HVCN1 IFNG IL4I1 IRF4 LAIR1 MX2 PLD4 RSAD2 STAT1 TNFRSF25 TNFSF4 TRANK1
Column: Table_2.xls-Table_S2-Unnamed_10
Caption: the infiltrating score of 19 immune cells and the activity of 15 immune-related pathways (**Table S2**)  Click here for additional data file

Genes (14): CTLA4 CXCL11 CXCL9 HLA-DMA IL12A IL33 PRKCQ PTCRA RALGPS2 TIGIT TNFRSF4 TNFSF10 TNFSF8 TNFSF9
Column: Table_2.xls-Table_S2-Unnamed_11
Caption: the infiltrating score of 19 immune cells and the activity of 15 immune-related pathways (**Table S2**)  Click here for additional data file

Genes (12): ANXA1 CCR7 CD19 CEACAM8 CXCL12 FCRL5 HLA-DOB ICOSLG IL12B NFE2L3 TNFRSF8 TNFSF9
Column: Table_2.xls-Table_S2-Unnamed_12
Caption: the infiltrating score of 19 immune cells and the activity of 15 immune-related pathways (**Table S2**)  Click here for additional data file

Genes (11): CD27 CXCL10 EDN1 HLA-DRB1 IRF1 ITGAM KIR3DL1 LIMA1 SIRPG TLR2 TNFRSF9
Column: Table_2.xls-Table_S2-Unnamed_13
Caption: the infiltrating score of 19 immune cells and the activity of 15 immune-related pathways (**Table S2**)  Click here for additional data file

Genes (10): BMPER CD40 CD86 FUT4 HFE IL1R2 LPXN PLA2G2D PRF1 TNFSF14
Column: Table_2.xls-Table_S2-Unnamed_14
Caption: the infiltrating score of 19 immune cells and the activity of 15 immune-related pathways (**Table S2**)  Click here for additional data file

Genes (8): BMP8A CXCL9 HLA-B ICOS IL2RG ITGA2 PDCD1 STAT1
Column: Table_2.xls-Table_S2-Unnamed_15
Caption: the infiltrating score of 19 immune cells and the activity of 15 immune-related pathways (**Table S2**)  Click here for additional data file

Genes (8): CCL5 CXCL11 HLA-DRB5 HSDL2 IL6 LAIR1 MX1 TBX21
Column: Table_2.xls-Table_S2-Unnamed_16
Caption: the infiltrating score of 19 immune cells and the activity of 15 immune-related pathways (**Table S2**)  Click here for additional data file

Genes (7): HLA-DOA HMOX1 HTATIP2 IL1B IL21R LCK TNFRSF8
Column: Table_2.xls-Table_S2-Unnamed_17
Caption: the infiltrating score of 19 immune cells and the activity of 15 immune-related pathways (**Table S2**)  Click here for additional data file

Genes (7): CD276 FKBP1A HLA-DPB1 IL17B TLR2 TNFSF15 TRAF3IP3
Column: Table_2.xls-Table_S2-Unnamed_18
Caption: the infiltrating score of 19 immune cells and the activity of 15 immune-related pathways (**Table S2**)  Click here for additional data file

Genes (7): CD86 HLA-DRA IL1R1 TIGIT TIRAP TNFRSF14 TNFRSF9
Column: Table_2.xls-Table_S2-Unnamed_19
Caption: the infiltrating score of 19 immune cells and the activity of 15 immune-related pathways (**Table S2**)  Click here for additional data file

Genes (6): CCR8 CD69 IDO2 IL33 ILF2 MAL
Column: Table_2.xls-Table_S2-Unnamed_20
Caption: the infiltrating score of 19 immune cells and the activity of 15 immune-related pathways (**Table S2**)  Click here for additional data file

Genes (6): CD276 CX3CR1 ICAM1 LILRB1 LTA PTGES
Column: Table_2.xls-Table_S2-Unnamed_21
Caption: the infiltrating score of 19 immune cells and the activity of 15 immune-related pathways (**Table S2**)  Click here for additional data file

Genes (7): CCR8 CCRL2 CD40 DOK2 HLA-F SLC35F2 TNFRSF12A
Column: Table_2.xls-Table_S2-Unnamed_22
Caption: the infiltrating score of 19 immune cells and the activity of 15 immune-related pathways (**Table S2**)  Click here for additional data file

Genes (7): AQP9 CD6 HLA-G IL21R SCARB1 TNFRSF4 TNFSF12
Column: Table_2.xls-Table_S2-Unnamed_23
Caption: the infiltrating score of 19 immune cells and the activity of 15 immune-related pathways (**Table S2**)  Click here for additional data file

Genes (7): AHCYL1 CD14 CSF3 EREG HLA-DMB PAG1 TNFSF14
Column: Table_2.xls-Table_S2-Unnamed_24
Caption: the infiltrating score of 19 immune cells and the activity of 15 immune-related pathways (**Table S2**)  Click here for additional data file

Genes (7): BLNK C3AR1 HHLA2 HLA-DPA1 LAX1 SOCS2 TNFSF4
Column: Table_2.xls-Table_S2-Unnamed_25
Caption: the infiltrating score of 19 immune cells and the activity of 15 immune-related pathways (**Table S2**)  Click here for additional data file

Genes (6): BMP3 CD244 ETV7 GNA15 IFIT3 PLEK
Column: Table_2.xls-Table_S2-Unnamed_26
Caption: the infiltrating score of 19 immune cells and the activity of 15 immune-related pathways (**Table S2**)  Click here for additional data file

Genes (6): BCL2L1 CD274 CMKLR1 CX3CL1 PIK3CD RETNLB
Column: Table_2.xls-Table_S2-Unnamed_27
Caption: the infiltrating score of 19 immune cells and the activity of 15 immune-related pathways (**Table S2**)  Click here for additional data file

Genes (6): BMP5 HAVCR2 IFIT2 PTGER4 RRAGB SLAMF1
Column: Table_2.xls-Table_S2-Unnamed_28
Caption: the infiltrating score of 19 immune cells and the activity of 15 immune-related pathways (**Table S2**)  Click here for additional data file

Genes (6): ACSL4 CD27 CXCR2 ISG15 LIF XCL1
Column: Table_2.xls-Table_S2-Unnamed_29
Caption: the infiltrating score of 19 immune cells and the activity of 15 immune-related pathways (**Table S2**)  Click here for additional data file

Genes (6): BTLA CHRNA6 GPR171 IL15 OAS2 TNFRSF10D
Column: Table_2.xls-Table_S2-Unnamed_30
Caption: the infiltrating score of 19 immune cells and the activity of 15 immune-related pathways (**Table S2**)  Click here for additional data file

Genes (6): BATF BMP2 LGALS9 NAMPT REL XCL2
Column: Table_2.xls-Table_S2-Unnamed_31
Caption: the infiltrating score of 19 immune cells and the activity of 15 immune-related pathways (**Table S2**)  Click here for additional data file

Genes (6): CXCL14 LAX1 OAS3 OPRK1 TBX21 TMIGD2
Column: Table_2.xls-Table_S2-Unnamed_32
Caption: the infiltrating score of 19 immune cells and the activity of 15 immune-related pathways (**Table S2**)  Click here for additional data file

Genes (6): ADPRH CCL28 CD2 CD28 CD44 ITGB8
Column: Table_2.xls-Table_S2-Unnamed_33
Caption: the infiltrating score of 19 immune cells and the activity of 15 immune-related pathways (**Table S2**)  Click here for additional data file

Genes (6): CD48 CD53 CXCL3 PPARG PTAFR TNFRSF4
Column: Table_2.xls-Table_S2-Unnamed_34
Caption: the infiltrating score of 19 immune cells and the activity of 15 immune-related pathways (**Table S2**)  Click here for additional data file

Genes (6): ADM ANKRD10 BMP6 BST2 KLHL6 TNFRSF25
Column: Table_2.xls-Table_S2-Unnamed_35
Caption: the infiltrating score of 19 immune cells and the activity of 15 immune-related pathways (**Table S2**)  Click here for additional data file

Genes (6): CCL21 CD274 CD40LG OAS1 PLAUR SLAMF6
Column: Table_2.xls-Table_S2-Unnamed_36
Caption: the infiltrating score of 19 immune cells and the activity of 15 immune-related pathways (**Table S2**)  Click here for additional data file

Genes (6): ADORA2A CASP1 CD40 CXCL9 NFKB1 NOX1
Column: Table_2.xls-Table_S2-Unnamed_37
Caption: the infiltrating score of 19 immune cells and the activity of 15 immune-related pathways (**Table S2**)  Click here for additional data file

Genes (6): CCL23 INHBA LY75 PLA2G2A SIT1 VTCN1
Column: Table_2.xls-Table_S2-Unnamed_38
Caption: the infiltrating score of 19 immune cells and the activity of 15 immune-related pathways (**Table S2**)  Click here for additional data file

Genes (6): CD160 IFIT1 IL6 NPTN OSM TNFRSF4
Column: Table_2.xls-Table_S2-Unnamed_39
Caption: the infiltrating score of 19 immune cells and the activity of 15 immune-related pathways (**Table S2**)  Click here for additional data file

Genes (6): CD44 CD79A IFITM3 SSTR3 TNFRSF18 TNFSF10
Column: Table_2.xls-Table_S2-Unnamed_40
Caption: the infiltrating score of 19 immune cells and the activity of 15 immune-related pathways (**Table S2**)  Click here for additional data file

Genes (6): CD247 GRSF1 IL17RD IL1RN TNFSF15 TNFSF18
Column: Table_2.xls-Table_S2-Unnamed_41
Caption: the infiltrating score of 19 immune cells and the activity of 15 immune-related pathways (**Table S2**)  Click here for additional data file

Genes (5): CSF2RB IFNGR2 IL17D LCP2 TNFRSF18
Column: Table_2.xls-Table_S2-Unnamed_42
Caption: the infiltrating score of 19 immune cells and the activity of 15 immune-related pathways (**Table S2**)  Click here for additional data file

Genes (5): ADGRE1 BTNL2 CD3D IL27 TMEM184C
Column: Table_2.xls-Table_S2-Unnamed_43
Caption: the infiltrating score of 19 immune cells and the activity of 15 immune-related pathways (**Table S2**)  Click here for additional data file

Genes (5): CCL7 CD27 IL12B NDFIP2 VSIR
Column: Table_2.xls-Table_S2-Unnamed_44
Caption: the infiltrating score of 19 immune cells and the activity of 15 immune-related pathways (**Table S2**)  Click here for additional data file

Genes (5): CD200R1 CSF1 IL1R1 SH2D1A ZBTB38
Column: Table_2.xls-Table_S2-Unnamed_45
Caption: the infiltrating score of 19 immune cells and the activity of 15 immune-related pathways (**Table S2**)  Click here for additional data file

Genes (5): CXCL6 CXCR4 ERI1 FYB1 TNFSF4
Column: Table_2.xls-Table_S2-Unnamed_46
Caption: the infiltrating score of 19 immune cells and the activity of 15 immune-related pathways (**Table S2**)  Click here for additional data file

Genes (5): ACAP1 LYN NAB1 NRP1 TGFB1I1
Column: Table_2.xls-Table_S2-Unnamed_48
Caption: the infiltrating score of 19 immune cells and the activity of 15 immune-related pathways (**Table S2**)  Click here for additional data file

Paper: PMC8854978
